Gene lists read by software from the paper's tables and supplementary files (Rummagene). Names were converted to human gene symbols, whatever the organism studied; row order is not kept.

Genes (100): ABHD11 ADAM23 AFG3L2 AGPAT2 AKTIP ARFGEF2 ARHGEF19 ARID4A BCL11A CAPN2 CARMIL2 CEL CENPH CGNL1 CLYBL CNOT2 COG4 CPA4 CSNK2A1 CTNND1 CWC22 CYTIP DIABLO ERF ESR2 EXO1 FAM107B FAM219B FCGRT FILIP1L FLCN FMC1 GCH1 GET3 HAUS4 HBQ1 HSD17B11 HSPA1A HYOU1 IFI27 IFI27L1 IFT38 IFT70A IKZF1 IL12RB2 IL17D IL1B ISG15 JMY KANSL1L KCNK3 LSM14B LSM7 ME2 METTL17 MKI67 MMADHC MPLKIP MT1A NAA30 NFATC2IP NLE1 NT5C3B NUP93 PADI4 PARP6 PHF6 PKN1 PKNOX1 PNPLA8 POLR1D PPP1CA PRKCA RABGGTB RASA3 RC3H2 RGPD1 RIMKLA RNF7 SLC30A1 SLC35G2 SLC48A1 SOWAHC SPIRE1 STAP2 TMEM145 TMEM161A TNFRSF18 TRAPPC8 TXLNG UBE2G1 UQCC1 WDR12 XRCC1 XRRA1 YWHAG ZHX1 ZNF222 ZNF485 ZNF844
Column: elife-59980-fig4-data4.xlsx-rg_pdr_npdr_gene_vs_GTex_v7_Ful-gene_symbol; elife-59980-fig3-data3.xlsx-rg_pdr_npdr_gene_vs_GTex_v7_Ful-gene_symbol; elife-59980-fig3-data2.xlsx-rg_pdr_npdr_gene_vs_GTex_v7_Ful-gene_symbol
Caption: genes to glucose. Source and code files for this plot are available in Figure **4**  Diabetic retinopathy meta-GWAS for eSNPs TPR plot

Genes (17): ADAM23 BBS9 CENPH CPA4 DNAJC12 FLCN GET3 GPM6A HBQ1 IL1B NUCKS1 PADI4 RASA3 RGPD1 RIMKLA RNF217 SLC48A1
Column: elife-59980-fig2-data2.xlsx-delta_DwC_DwoC_pvalue_0_05_log2-geneSymbol
Caption: retinopathy status (RGpdr–ndr, p=3×10−6). Source and code files for this plot are available in **Figure 2—source data 2**  Multidimensional scaling plot

Genes (104): ABHD11 ADAM23 AFG3L2 AGPAT2 AKTIP ARFGEF2 ARHGEF19 ARID4A BCL11A CAPN2 CARMIL2 CEL CENPH CGNL1 CLYBL CNOT2 COG4 CPA4 CSNK2A1 CTNND1 CWC22 CYTIP DIABLO ERF ESR2 EXO1 FAM107B FAM219B FCGRT FILIP1L FLCN FMC1 GCH1 GET3 GSDME H2AC4 HAUS4 HBQ1 HSD17B11 HSPA1A HYOU1 IFI27 IFI27L1 IFT38 IFT70A IKZF1 IL12RB2 IL17D IL1B IL23R ISG15 JMY KANSL1L KCNK3 LSM14B LSM7 ME2 METTL17 MKI67 MMADHC MPLKIP MT1A NAA30 NFATC2IP NLE1 NT5C3B NUP93 PADI4 PARP6 PHF6 PKN1 PKNOX1 PNPLA8 POLR1D PPP1CA PRKCA RABGGTB RASA3 RC3H2 RGPD1 RIMKLA RNF115 RNF7 SLC30A1 SLC35G2 SLC48A1 SOWAHC SPIRE1 STAP2 TMEM145 TMEM161A TNFRSF18 TRAPPC8 TXLNG UBE2G1 UQCC1 WDR12 XRCC1 XRRA1 YWHAG ZHX1 ZNF222 ZNF485 ZNF844
Column: elife-59980-supp1.docx-1-Gene_Symbol
Caption: and diabetes duration from whom the gene expression profiling was obtained are detailed in **Supplementary file 1a**  Supplementary file 1a.Demographic features of the DCCT/EDIC study subjects with type 1 diabetes. Source files can be found at Epidemiology of Diabetes Interventions and Complications (EDIC). Design, implementation, and preliminary results of a long-term follow-up of the Diabetes Control and Complications Trial cohort. Diabetes Care. 1999 Jan;22(1):99–111. pmid:10333910. Pubmed Central PMCID: 2745938. Epub 1999/05/20. eng. Supplementary file 1b. Differential response to Glucose PDR vs. nDR (RGpdr–ndr). Source file for this table is available at Source data 1. Supplementary file 1c. Demographic features of UK Biobank subjects with diabetes used in the diabetic retinopathy GWAS. Source file for this table is available at https://www.ukbiobank.ac.uk/. Supplementary file 1d. Demographic features of individuals without diabetes from the Coriell Institute for Medical Research NIGMS Human Genetic Cell Repository. Source file for this table is available at Coriell Institute for Medical Research NIGMS Human Genetic Cell Repository (http://ccr.coriell.org/)

Paper: PMC7728435
